Gene lists read by software from the paper's tables and supplementary files (Rummagene). Names were converted to human gene symbols, whatever the organism studied; row order is not kept.

Genes (5): CD9, HMGN4, L1CAM, CD99, CD44
Column: ao8b02305.nxml--Unnamed_0
Caption: which is used to describe the stability of carbene, is computed and presented in **Table 1**  Adiabatic Singlet–Triplet Energy Gap (ΔES–T, kcal/mol), HOMO–LUMO Energy Gap (ΔEH–L, eV), and NPA Charge at the Carbenic Center (q(Ccarb), |e|) in Carbenes at the B3LYP/6-311G(d,p) LevelNHCMecAACMeMIC1MIC2MIC3MIC4MIC5

Paper: PMC6644692
